Paper: PMC2790609
Gene lists read by software from the paper's tables and supplementary files (Rummagene). Names were converted to human gene symbols, whatever the organism studied; row order is not kept.

Column: pone.0008183.s002.xls-Table_S1-Table_S1_Real-time_qPCR_reagents
Caption: performed using the ABI PRISM® 7900 HT sequence detection system, software and reagents; see **Table S1**  Real-time qPCR reagents. Quadruplicate reactions from each subject's RNA sample were performed (N = 47 subjects; 17 self-identified African American, 30 self-identified Caucasian). RNA input was calibrated with 18S expression levels and relative mRNA levels were normalized to levels from the UHRR (Stratagene, LaJolla, CA). *Determined using ProbeFinder (version 2.44) and the Universal ProbeLibrary (Roche Applied Science, Indianapolis, IN).(1.39 MB XLS)  Click here for additional data file
Genes (7): HP MMP9 PGM1 POU2AF1 PSPH S100P SMAD1

Column: pone.0008183.s003.xls-Table_II-Unnamed_15
Caption: between CAU and AA groups, using a false discovery rate of 1% (Figure 1, **Table S2**)  SNP, gene expression, qRT-PCR, and eQTL analysis.(1.48 MB XLS)  Click here for additional data file
Genes (1408): A2M AASDHPPT ABCA5 ABCA7 ABCC3 ABCC5 ABCG2 ABHD11 ABHD17A ABHD2 ABHD5 ABHD6 ABI3 ABRACL ABTB1 ABTB2 ACO1 ACOX1 ACP5 ACSL1 ACSS1 ACSS2 ACTN1 ACTN3 ACTN4 ADA ADAM19 ADCK2 ADCK5 ADCY9 ADGRE1 ADGRE3 ADGRG1 ADGRG3 AFG2B AGAP3 AGT AHCTF1 AHCY AHNAK AHSG AIF1L AIG1 AK1 AK3 AKAP11 AKIRIN2 AKR7A3 AKT3 ALAS1 ALDH1A1 ALDH4A1 ALKBH7 ALOX5AP AMD1 AMFR ANAPC16 ANAPC4 ANKRA2 ANKRD10 ANKRD2 ANKRD28 ANKRD36 ANKRD36B ANKRD37 ANP32A ANP32D ANP32E ANPEP ANXA1 ANXA11 ANXA3 ANXA4 ANXA8 AOX1 AP1S2 AP3S2 APMAP APOBEC3A APOBEC3C APOBEC3F APPL1 ARF6 ARHGAP8 ARHGEF10 ARHGEF3 ARID1B ARID3A ARID3B ARL13B ARL2 ARL4C ARL5A ARL8A ARMC10 ARMCX1 ARMCX3 ARMCX5 ARMH3 ASAH1 ASF1B ASGR2 ATG12 ATG7 ATP2B1 ATP2B4 ATP6V0A1 ATP6V0C ATP6V0D1 ATP6V1B2 ATP8B2 ATR ATXN7L2 AUTS2 AVEN B3GALT4 B3GALT6 B3GAT1 B3GNT8 B4GALT3 B4GALT5 BACE1 BANP BASP1 BATF BAZ2B BBS2 BCAR1 BCL11A BCL6 BCLAF1 BCORL1 BDP1 BID BIRC3 BKGD BLOC1S2 BLOC1S6 BMX BOD1L1 BORCS5 BPHL BRCA1 BRF1 BRI3 BTBD10 BTBD3 BTG1 BTN3A2 BUB3 BZW1 C11orf24 C1D C1RL C2CD5 C3 C4BPA CA12 CA14 CALML3 CAMK2G CAMKK2 CAPN10 CARD6 CARD9 CASC3 CASP7 CAST CAT CAV1 CAVIN1 CAVIN3 CBS CBX1 CBX5 CBX6 CCDC125 CCDC167 CCDC47 CCDC50 CCDC59 CCDC6 CCDC85B CCDC88A CCDC88C CCDC90B CCL3 CCL4 CCL5 CCND2 CCNDBP1 CCPG1 CCSER2 CCT5 CD19 CD2 CD302 CD3G CD44 CD69 CD79A CD81 CD83 CD86 CD99 CDA CDC16 CDC26 CDC42EP3 CDC42SE1 CDCA8 CDIPT CDK11B CDK2AP2 CDK5RAP2 CDK7 CDKL5 CDKN1C CDKN2A CDT1 CEACAM1 CEACAM3 CEBPZ CENPC CENPN CENPQ CENPU CEP43 CERS5 CFAP298 CFAP97 CFD CFLAR CHAF1B CHCHD10 CHCHD5 CHD9 CHI3L1 CHIC2 CHMP2A CHPT1 CHST11 CHST15 CHURC1 CIITA CIRBP CISD1 CKAP2 CKAP4 CKLF CLEC2D CLINT1 CLIP4 CMC2 CMIP CMTM1 CNIH4 CNN2 COA8 COG2 COL1A1 COL9A3 COMMD6 COMMD7 COP1 COPS2 COPS3 CORO2A COX17 COX20 COX7C COXFA4 CPAMD8 CPNE5 CPSF3 CRBN CRCT1 CREBBP CREG1 CRIP1 CRLF1 CRY2 CRYBB2 CSGALNACT1 CSHL1 CSNK1D CTBP2 CTBS CTDSP2 CTDSPL2 CTH CUL5 CUX1 CX3CR1 CXCL1 CXCL16 CXCL2 CXCL5 CXCL8 CXXC5 CYB5A CYB5R2 CYBRD1 CYP26B1 CYP4F3 CYP4F8 CYTIP DAAM1 DAZAP2 DBN1 DCAF5 DCK DCP1A DCP2 DCXR DDHD2 DDIT3 DDX11 DDX24 DDX28 DDX39A DDX52 DEGS1 DENND5A DEPDC5 DERL1 DEXI DGAT2 DGCR2 DHCR24 DHCR7 DHRSX DHTKD1 DHX30 DICER1 DLC1 DMAC2L DNAJA1 DNAJB2 DNAJB6 DNAJB9 DNAJC15 DNAJC2 DNAJC5 DNTTIP1 DOCK10 DPCD DPF2 DPH2 DPH3 DPP3 DPT DTNBP1 DUSP14 DUSP22 DUSP5 DYNC1I2 DYNLT1 DYSF E2F2 E2F4 E2F6 EAF2 ECHDC3 EDEM1 EGLN1 EHD2 EIF2AK3 EIF2S2 EIF2S3 EIF3F EIF4E EIF4ENIF1 ELK3 ELOVL5 ELP5 EMD EMG1 EMP3 EPAS1 EPHA4 EPN2 EPPK1 ERLIN1 ESF1 ESPL1 ESYT2 ETF1 ETNK1 EVI2A EXOC6 EXOSC10 EXOSC6 EXOSC7 EXTL3 EZR F11R F12 F5 F7 FAABTP FADD FADS2 FAM117B FAM120AOS FAM20C FAM216A FAM3C FAM53C FANCL FARP1 FASTKD4 FBP1 FBRS FBXL5 FBXO25 FBXO32 FCGBP FCMR FCN3 FCRLA FFAR1 FGFBP3 FGFR2 FGL1 FHIP2A FHIP2B FHL2 FIBP FKBP1A FLOT1 FLVCR1 FOLR1 FOXP1 FRA10AC1 FTSJ3 FXYD2 FXYD5 FXYD6 FZD1 G3BP2 GAB2 GABARAPL1 GADD45A GADD45B GBE1 GCA GCC2 GCDH GDE1 GDPD5 GEMIN6 GFAP GFER GFRA3 GGA2 GGH GIMAP6 GINS2 GLIS1 GLRX GMPR2 GNA11 GNAZ GNG11 GNPNAT1 GOLGA2 GOLGA5 GOLGB1 GOSR1 GPR137B GPR160 GPR162 GPR37L1 GPRC5C GPT GPX3 GRK5 GRN GSE1 GSN GSR GTF2H2 GTF2H5 GTF2I GTF2IRD2 GTF3C4 GTF3C6 GTPBP4 GUCY1A1 GYG1 GZMB GZMH H2AC13 H2AC15 H2AC18 H2AC21 H2AC25 H2AC7 H2AC8 H3C1 H3C10 H3C4 H3C6 HACD2 HBE1 HBZ HCFC2 HDAC4 HDDC2 HEBP2 HERC2 HES1 HEY1 HIF1A HIP1 HIP1R HK2 HLA-DMB HLA-DOA HLA-DPA1 HLA-DPB1 HLA-DQB1 HLA-DRB1 HLA-DRB5 HLCS HMGCR HMOX1 HNRNPA3 HNRNPH1 HNRNPLL HOMER3 HOXB2 HP HPRT1 HSD17B11 HSDL2 HSPA1A HSPA8 HSPB1 HTATIP2 ICAM2 ICAM3 IDH1 IDNK IER3 IER5L IFFO1 IFI27L1 IFI27L2 IFNGR2 IFRD1 IFT25 IFT57 IGF2 IGF2R IGFBP2 IKBKB IL1RAP IL27 IL4R IL6R IL7R IMPA2 IMPDH1 INA INHBA INPP5A IQGAP2 IRF3 IRF4 IRS2 IRX5 ITGAE ITGAL ITGB1 ITGB1BP1 ITGB7 ITIH1 ITM2A ITM2B ITM2C ITPA ITPR3 ITPRIP IVNS1ABP JADE2 JAKMIP1 JAZF1 JCHAIN JDP2 KANK1 KATNBL1 KCNG1 KCTD15 KCTD6 KDM3B KDM4B KDM5B KDSR KHNYN KIF1B KIF23 KIF2C KIRREL1 KLF11 KLF12 KLF2 KLF9 KLHL36 KLRC1 KLRC3 KLRK1 KPNB1 KRR1 KRT18 KRT19 KRT23 KRT8 KRT86 KRTAP1-1 KRTAP1-3 KRTAP5-8 KRTAP8-1 LAIR1 LAMB2 LAMP2 LAMTOR5 LARP7 LASP1 LAT2 LBR LCE2A LEPR LGALS1 LGALS2 LGALS3BP LGALS8 LHPP LIG1 LIMS1 LIN7A LIPA LIPG LLGL2 LMNA LMOD1 LPIN1 LPP LPXN LRBA LRPPRC LRRC14 LRRC17 LSM14B LSM5 LSM6 LSM8 LTB4R LY6K LYRM2 M6PR MAB21L2 MACF1 MACROH2A1 MADD MAEA MAFB MAFG MAGEA2 MAGEA6 MAGED2 MAGEF1 MAML1 MAN2A2 MAN2C1 MAP1LC3B MAP2K4 MAP2K6 MAP3K1 MAP3K10 MAP3K2 MAP4 MAP4K1 MAP4K4 MAP4K5 MAPK13 MAPK14 MAPKBP1 MAPRE2 MARCHF2 MAT1A MAT2A MATK MBD2 MBOAT2 MCAT MCM6 MCTP2 ME2 MED1 MED8 MEF2C MEGF9 METAP1 METTL9 MEX3C MFAP4 MGA MGLL MGMT MGST1 MGST3 MICA MICAL2 MICALL2 MICOS13 MKNK2 MLPH MLXIPL MMD MME MMGT1 MMP25 MMP9 MOB1B MOB3C MON1B MOS MOSPD2 MPHOSPH8 MPZL1 MRPL10 MRPL13 MRPL19 MRPL22 MRPL35 MRPL36 MRPL39 MRPL45 MRPL53 MRPL54 MRPS16 MRPS18C MRPS21 MRPS28 MRPS6 MRPS9 MSRB1 MT1A MT1H MT1X MTMR3 MTR MTRR MUC20 MXD4 MYBBP1A MYBPH MYCBP MYCBP2 MYLK MYO18A MYO5A MYO9A MYO9B MYOZ3 MYRF NACA NAMPT NAP1L1 NAPEPLD NCBP2 NCKAP1 NDUFA6 NDUFAF1 NDUFB7 NDUFS7 NECTIN2 NEFH NEU1 NEURL1 NFATC1 NFE2L3 NFIL3 NHS NIBAN2 NIN NINJ1 NINJ2 NKD2 NKG7 NKRF NKX3-1 NLRP1 NLRX1 NMI NMRK1 NMT1 NNMT NOL8 NOP53 NPEPL1 NPL NPRL3 NR4A1 NRBF2 NRGN NSA2 NSFL1C NSMCE3 NT5C NT5C2 NUAK2 NUB1 NUCKS1 NUDT10 NUDT3 NUMBL NUP50 NUP58 NUP88 NXF3 OAT OGFRL1 OPLAH OPTN ORAI2 ORC6 ORM1 ORM2 ORMDL1 OSBPL2 OSBPL3 OSGEP OSGIN2 OSTF1 OSTM1 OTX1 P2RX5 P3H2 PABPC1L PAIP2 PAK1 PAOX PAPSS1 PARP10 PARP3 PASK PBDC1 PBXIP1 PCNX1 PCTP PDCD5 PDCD6 PDCD6IP PDK1 PDK3 PDLIM7 PDP1 PDS5A PDXK PELO PEX26 PEX5 PFDN1 PFDN5 PFKFB3 PGAP3 PGAP6 PGD PGM1 PGM2L1 PHAX PHC2 PHLDB3 PHTF2 PIAS3 PICALM PIGQ PIK3C3 PIK3R1 PILRA PINK1 PIP4K2A PKNOX1 PKP3 PLA2G4C PLAC8 PLAGL2 PLAU PLAUR PLCD1 PLCL2 PLEKHA1 PLEKHB2 PLEKHG3 PLGRKT PLPP3 PMEL PNMA1 PNMA3 POLD2 POLR1F POLR2C POLR2J POMC PON3 POP5 POU2AF1 PPAT PPDPF PPFIA1 PPIF PPIL3 PPM1D PPOX PPP1R12A PPP1R12B PPP1R12C PPP1R16A PPP1R16B PPP1R2 PPP1R3D PPP1R7 PPP2R3B PPP2R5A PPP3CC PPP6R2 PPT1 PRC1 PRELID1 PRKACB PRKCB PRKCD PRKDC PRMT6 PRPF31 PRPF39 PRRC2A PRSS1 PSME3 PSPH PSRC1 PTGER4 PTK7 PTMA PTP4A1 PTP4A2 PTPN1 PTPN12 PTPN18 PTPRCAP PTTG2 PURA PURB PUS3 PWWP2B PXN PYGL QKI QPCT QRSL1 QSOX2 RAB11FIP3 RAB1A RAB27A RAB29 RAB40C RAB5IF RAB8A RABEP1 RAD17 RAF1 RALGAPA1 RANGRF RAP1B RAP2A RAP2B RAPGEF6 RASGRP2 RASSF2 RBBP8 RBM27 RBM3 RBM38 RBP7 RBX1 RC3H2 RCBTB2 RDH11 RDH14 REEP4 REL REPIN1 REPS2 REST RFC1 RFC2 RFTN1 RGS14 RGS2 RHOBTB2 RHOC RIPK1 RIT1 RMC1 RNASEL RND3 RNF115 RNF135 RNF14 RNF149 RNF166 RNF19A RNF213 RNF24 RNF38 RORA RPA3 RPH3AL RPIA RPL10 RPL10A RPL10L RPL14 RPL19 RPL22 RPL23 RPL23A RPL24 RPL27 RPL29 RPL3 RPL30 RPL32 RPL36A RPL36AL RPL37 RPL37A RPL41 RPL5 RPL6 RPL7A RPL8 RPLP0 RPLP2 RPS10 RPS11 RPS13 RPS15 RPS15A RPS16 RPS17 RPS18 RPS19 RPS20 RPS21 RPS23 RPS27A RPS27L RPS28 RPS29 RPS4X RPS6KA5 RPS9 RRAS RRM2B RRS1 RSBN1L RSL24D1 RSPH3 RSRP1 RSU1 RTL6 RTN3 RUFY1 RUFY2 RUNX3 RXRA S100A1 S100A10 S100P SAMD10 SAR1A SCARB1 SCCPDH SDAD1 SDCBP SEC63 SEH1L SEMA3B SEMA3C SEPHS2 SEPTIN11 SEPTIN7 SERGEF SERPINA6 SERPINB2 SERPINB9 SERPINE1 SERPINF1 SETBP1 SETDB2 SEZ6L2 SF1 SFMBT1 SFR1 SFTPC SFXN5 SH3BGRL SHC1 SHLD2 SIGLEC5 SIRPB1 SIRT3 SKAP1 SKIC3 SLA SLAMF7 SLC12A7 SLC16A5 SLC19A1 SLC25A1 SLC25A15 SLC25A6 SLC29A1 SLC2A14 SLC2A3 SLC30A1 SLC35E1 SLC35E2B SLC37A2 SLC37A3 SLC38A1 SLC39A7 SLC40A1 SLC41A3 SLC44A2 SLC4A1AP SLC4A7 SLC75A1 SLPI SMAD1 SMAD3 SMARCAL1 SMARCC2 SMARCD1 SMC6 SMCO4 SMIM3 SMS SNRPD1 SNRPF SNRPG SNTA1 SNTB2 SNU13 SNUPN SNX10 SNX11 SNX2 SNX27 SNX9 SOD1 SOD3 SORD SP140 SPAG9 SPART SPATA20 SPECC1 SPG21 SPIB SPN SPOCD1 SPOP SPP1 SPSB2 SQLE SREBF1 SRP19 SRP72 SRPK1 SRSF6 SRSF8 SS18L2 SSBP1 SSH3 SSU72 ST14 ST3GAL6 ST6GALNAC2 ST6GALNAC6 STARD7 STARD8 STAT6 STMN1 STRBP STX10 STX16 STX2 STX3 STYXL1 SUGT1 SULF2 SUPT16H SUPT20H SUPV3L1 SURF1 SWAP70 SYT11 SYTL1 SYVN1 TAB2 TAF3 TAF9 TALDO1 TAMALIN TARS2 TASOR TBC1D1 TBC1D10A TBC1D14 TBC1D7 TBC1D8 TBL1X TBL1Y TBXA2R TCEA3 TCF3 TCF4 TCFL5 TCL1A TDP2 TECPR2 TES TESK1 TESMIN TF TFF1 TFRC TGFBR2 TH THRAP3 THUMPD1 TIGD1 TIMM9 TIMP3 TKT TLE5 TM9SF2 TMC6 TMCO6 TMEM120A TMEM14C TMEM167B TMEM18 TMEM184B TMEM187 TMEM204 TMEM33 TMEM50B TMSB10 TMX4 TNFAIP8 TNFRSF10B TNFRSF12A TNFRSF17 TNFRSF21 TNNI2 TNS3 TOMM20 TOMM7 TOP1MT TOPORS TOR1A TP53I11 TP53INP1 TPBG TPD52L2 TRA TRAM1 TRAPPC2L TREX1 TRIM10 TRIM14 TRIM24 TRIM35 TRIM59 TRIO TRIP6 TROAP TRPV2 TRUB1 TSEN34 TSHZ1 TSLIG1 TSPAN14 TSPAN3 TSPAN5 TSPYL1 TST TTC12 TTC7A TUBB6 TUBGCP3 TUFT1 TXLNG TXN TYK2 U2AF1 UBE2C UBE2D1 UBE2E3 UBE2F UBE2N UBE2O UBE3A UBE4B UBIAD1 UBN1 UBP1 UCHL3 UGT2B10 UHMK1 UHRF2 ULK1 UPF3A UQCC2 UQCRB URM1 USP10 USP24 USP3 USP32 USP34 USP35 USP36 USP47 UTP11 UTP14A VAMP3 VASH1 VBP1 VNN1 VNN2 VPS16 VPS35 WASHC3 WDR11 WDR37 WDR7 WDSUB1 WHR1 WIPI1 XRRA1 YAP1 YBEY YBX3 YEATS4 YTHDF2 YWHAH YWHAQ ZAP70 ZBTB21 ZBTB4 ZBTB44 ZBTB7A ZC3H13 ZCCHC17 ZCCHC7 ZCCHC9 ZDHHC11 ZDHHC17 ZDHHC7 ZEB2 ZFHX2 ZFP62 ZFTRAF1 ZFX ZFYVE28 ZNF106 ZNF133 ZNF213 ZNF226 ZNF234 ZNF236 ZNF266 ZNF273 ZNF275 ZNF276 ZNF281 ZNF326 ZNF331 ZNF335 ZNF358 ZNF511 ZNF516 ZNF562 ZNF565 ZNF587 ZNF614 ZNF77 ZNF83 ZNF92 ZRANB1 ZWINT
